Paper: PMC9076018
Gene lists read by software from the paper's tables and supplementary files (Rummagene). Names were converted to human gene symbols, whatever the organism studied; row order is not kept.

Column: CTM2-12-e780-s002.xlsx-Sheet1-Gene_ID
Caption: Supporting Information  Click here for additional data file
Genes (469): TBX3 PTCH1 ROBO2 NDUFAF6 ATG16L1 GABRB3 EIF2S1 YKT6 AK6 EEA1 DAG1 TP53AIP1 INPP5K HMGCL VNN1 MAN1B1 IFNGR2 RAPGEF3 OR4D9 MAPK8 HUS1 FANCG ZFYVE1 TBL1X MAPKAPK3 MPV17L FKBP4 P2RY1 AP3S2 SQSTM1 IRAG1 SYNPO RPL3L WEE2 OR1D2 THRA MACROH2A2 SCARB2 POLR3D PIGL ACTN4 PIK3R5 MOCS3 NSF NME1 ENPP6 SMAD5 GOSR2 ALAD MASP1 NDUFA9 ACOT8 SLC45A3 SRSF6 PDE6G PAPSS2 ZNF415 RAET1G ARHGAP10 KCNE3 SRSF1 CA1 OPRM1 TAT GREM2 ALB UBE2W CHRNA2 RO60 LINC02210-CRHR1 NFKB1 IL20RA PPA2 CACNA2D4 ZNF33A INPPL1 SKP1 YWHAG KNG1 RHOH IGFBP3 STK3 LYL1 MAPK9 RPL28 PIK3C2B CCNT1 LPO CPEB1 SMG6 FLT4 CTNNA1 DHRS4L2 PIGP PSMB2 EHD3 CARNS1 ACTR3 HDDC3 SLC1A7 SMAD2 SMARCD1 RUNX1 CHMP7 PDE6A F2RL1 HIPK2 CDH1 FOXM1 ATG7 MAP3K3 SGK1 KCNK9 DYNLL2 DUSP16 ATP6V0A1 SLC6A1 CX3CR1 SH3GLB1 MPZL1 KLRD1 PLD4 HCCS MANBA DYNC1H1 PHGDH CROT WNT7A OR56A1 ATP6V1C1 CHST11 SMURF1 TGIF1 BEST2 MSH2 TRPV3 NEIL3 DHCR7 RASA4 GSK3B CTNND1 HCAR1 OR10G7 PDGFA SH3GL2 RPS6KA5 RPS17 PRUNE1 GAD1 ELOVL7 TRA2B HTR7 RNASEH2B MSI2 KCNMB4 ARC MAPK14 OR9Q2 NCEH1 GALE UBE2R2 ACAT1 VIPR1 TPP1 EME1 ADCY3 PSEN1 KDM3B GATB QRSL1 GPX3 PDE6D KMO GRIK3 PEX19 TNFRSF9 GRM4 UTP15 TOLLIP PXMP4 OR4K13 RPL37 F8 SLC1A2 STK10 CRKL MRPL21 STAT2 PSMD1 PPP2R1A OAS1 TSC1 MBOAT2 ARSB ZNF791 MAGI3 RASSF5 ENTPD5 GALNT12 CYTH1 OR13J1 GDPD3 MAP3K8 TBL3 TBC1D4 PRL RASD1 C1R USP15 IL36RN SERPINE1 GRIN3A IST1 POLR2F LAMTOR1 MTFMT PIGT GALNT6 HLA-DOB GLP2R EME2 NPLOC4 TPM1 DNM3 AMBRA1 FLI1 S1PR3 EIF2B5 MAPKAPK5 PDE2A PRLHR AQP9 DPYSL5 MPI HOMER2 B4GALT4 COQ6 ANK3 SAR1A SEMA5B FARS2 MED13L TRIM25 CD22 UIMC1 LPAR2 DNAJC5G SYK XYLT2 ZFYVE16 GALNT16 SRSF5 KIDINS220 PPP1R3A NF1 IGF1R GALR1 NPAS2 PEX10 ST3GAL5 GLS2 PGS1 PRKAA1 IFNAR1 MMACHC BCL2L13 TENT4B LCAT PEX2 ZNF264 NLGN3 OR4N5 E2F4 BCL2L11 PEX11A ARID1B RPS10-NUDT3 RIOK2 KCNK3 WASHC2A CSNK1G1 CDK2 PRKAG2 PABPC1L2A SRGAP2 OGDHL INPP5F DIO2 ICAM1 NSD2 DFFA RAB3D PGM2L1 SLC7A8 TAB3 NUDT16 OR8D1 CFI DLST GLDC HTN1 ELOVL2 CDH3 UQCRFS1 TKFC HK3 NDUFB2 CENPS CLDN6 ZNF212 PAPOLG PSMB8 SLC5A7 AKT3 FZD5 KDELR1 STK4 NDUFS1 CHMP3 SSH2 POLI CRLS1 PSD2 GSTO2 SNW1 GABRG2 MTTP GNAI1 CEPT1 SORD CDK1 OR2L3 RPP14 MAN1A2 GPR161 ALPI CLDN18 RAP1B HMGCR MAPK11 PLAA SETD7 FER GBGT1 HSD17B3 DGLUCY HS3ST1 SEC23B FZD3 SAR1B IVD GLI2 RETSAT NOTCH2 CD48 VAMP1 PPCDC SMAD3 CXCL5 ALG14 RAD51B INHBC ID3 RNASEH1 ETV6 POFUT1 GGCT PPIL2 PLCL1 RASA4B NTNG2 IL4R SRD5A2 WDR59 DCT AGK WIPI2 UCK1 IMPDH1 RPL31 POMT1 MRPL22 COL17A1 HK2 IDH3A ATG5 RASSF1 VANGL1 RAD51C PPP1R3E MAP3K13 TNFRSF10B EPO ERO1B TSHR SEPTIN6 MRPL19 HEY1 EPN3 TSC2 SLC2A5 ATP2B2 EREG EXTL3 ADCYAP1R1 MT1X VPS35 FUT5 REV1 PARD6B EEF2K SLC6A11 KCNJ15 SHANK2 HNF4A ORAI2 HTN3 CRHR1 FBXW11 PITX2 JAK3 BPNT1 GABRA4 PSMA2 OSM EVC2 UBE2D4 EMG1 SV2B SMARCE1 SLC24A4 GNAI3 NDUFA3 CDC45 PLA2G4F SRSF3 SCD5 PDE7B SLC26A4 TEAD3 BAK1 PLAU ABCC8 PVR RASGRF1 NLN SEPSECS PABPC1L2B RSPO1 CSF3 CLDN19 PRKCB RRP7A TMPRSS4 EIF2B2 CRTC3 TAB1 ACSBG1 LAMC3 OR51G2 PDCD4 ITK TFAP4 DDIT3 STAT1 FGF4 GNAZ ZNF689 ZNF461

Column: CTM2-12-e780-s002.xlsx-Sheet1-Symbol
Caption: Supporting Information  Click here for additional data file
Genes (470): SMAD2 YWHAG TSC1 UTP15 DCT MRPL22 FLT4 WEE2 SLC2A5 TNFRSF10B STK4 TBL3 MAPK14 SRSF5 SOD2 DUSP16 THRA SAR1A PABPC1L2A SH3GL2 PPCDC SMARCE1 GSTO2 PARD6B ZNF33A HEY1 ALPI RNASEH1 YKT6 GLI2 ST3GAL5 MAP3K3 CTNNA1 GABRA4 GALNT16 UCK1 EIF2B2 LAMTOR1 GNAI1 CROT F2RL1 IFNGR2 NUDT16 PEX19 CPEB1 INPP5F DYNC1H1 ARHGAP10 CD48 SLC26A4 SRD5A2 TPM1 ZNF461 BCL2L13 TRIM25 CDK2 GNAZ CHMP7 KNG1 RPL31 ARSB DYNLL2 PPP2R1A WIPI2 EMG1 AKT3 RETSAT DNM3 PIGP DDIT3 SLC1A2 SEPSECS ALG14 PDGFA KIDINS220 NPLOC4 SYNPO SMG6 CACNA2D4 KCNJ15 XYLT2 RPP14 GRM4 FOXM1 GRIK3 VPS35 NFKB1 SLC6A11 ACTN4 TOLLIP OR8D1 ERO1B UBE2D4 ICAM1 NCEH1 ATP2B2 ATP6V0A1 C1R HNF4A KCNMB4 EREG CRKL CHRNA2 SRSF3 TNFRSF9 GALR1 SLC7A8 INHBC ABCC8 DNAJC5G POMT1 WNT7A OGDHL RPL3L SORD CLDN19 CD22 PDE2A ZNF264 BPNT1 RASGRF1 HTN1 SMAD3 RIOK2 PLA2G4F EME1 PRL NDUFA3 BCL2L11 EEF2K PHGDH TPP1 LPAR2 MAP3K8 PEX11A SV2B CX3CR1 SRSF1 ROBO2 GLP2R USP15 FUT5 ACAT1 HIPK2 PIGL OSM CDK1 PSMA2 CENPS CFI RNASEH2B ATG16L1 RAET1G SCARB2 SGK1 F8 PIGT DPYSL5 ADCY3 CHMP3 OR10G7 PDCD4 MPV17L SMARCD1 RASSF1 FLI1 MAP3K13 HMGCR CSF3 AQP9 IDH3A ALAD ACTR3 CRLS1 OR4D9 CARNS1 NF1 NDUFAF6 ID3 HTR7 P2RY1 KCNK9 MPI RHOH TMPRSS4 FGF4 TAT UQCRFS1 PXMP4 STAT1 OR9Q2 UIMC1 BAK1 CHST11 CSNK1G1 IVD ATG7 GOSR2 SHANK2 LYL1 MSI2 NDUFA9 PSMB8 KDELR1 RASSF5 ALB ENPP6 HTN3 TBX3 DAG1 MSH2 TRPV3 RPS6KA5 DLST ZNF212 MBOAT2 SQSTM1 ZNF415 GLDC GPX3 TENT4B TEAD3 ZFYVE1 OR2L3 TBC1D4 SRGAP2 JAK3 GABRB3 HSD17B3 GPR161 RPL37 OR4N5 CDH1 SEMA5B VIPR1 MAGI3 RPL28 CEPT1 HUS1 TAB3 PLAA HMGCL PAPSS2 TGIF1 SNW1 PPIL2 STK10 OR13J1 FZD5 ARID1B ETV6 AK6 FBXW11 DFFA PSEN1 RPS10-NUDT3 KCNK3 AGK POLR3D PLD4 EHD3 IST1 BUB1B-PAK6 DHCR7 PDE6A PITX2 SLC24A4 REV1 S1PR3 AP3S2 PEX2 MAN1A2 MAPKAPK5 MAN1B1 HDDC3 PSMD1 NOTCH2 E2F4 PGM2L1 GALNT12 CXCL5 SLC45A3 RAD51B HCCS ELOVL7 PDE6D TBL1X GSK3B CLDN18 VANGL1 ACSBG1 SRSF6 ATG5 LAMC3 NTNG2 SETD7 SEC23B NSD2 CA1 MRPL19 EPN3 DGLUCY OR4K13 MRPL21 MANBA ELOVL2 EXTL3 BEST2 RASA4 MAPKAPK3 UBE2R2 GREM2 TSC2 WDR59 INPPL1 COL17A1 MASP1 MAPK11 EEA1 FKBP4 CTNND1 PPP1R3E POLI PPP1R3A EME2 NDUFB2 SAR1B COQ6 HCAR1 B4GALT4 ITK CYTH1 OAS1 INPP5K OPRM1 IL36RN GALE OR51G2 RUNX1 SH3GLB1 ARC DHRS4L2 GRIN3A ORAI2 HOMER2 GATB MOCS3 PRKAA1 VAMP1 RAB3D MTFMT RASA4B TKFC EIF2B5 UBE2W EPO SLC1A7 NME1 PRLHR SKP1 TP53AIP1 GNAI3 CRHR1 ACOT8 RSPO1 EVC2 PGS1 CRTC3 GDPD3 PLCL1 PDE7B MAPK9 PRUNE1 DIO2 AMBRA1 NDUFS1 WASHC2A RASD1 CCNT1 FANCG TSHR MAPK8 GALNT6 GGCT LCAT IL4R SEPTIN6 PRKCB PSD2 PABPC1L2B CDC45 ANK3 GBGT1 PSMB2 GAD1 IGF1R IRAG1 CDH3 OR1D2 TFAP4 MED13L NPAS2 SMURF1 SLC5A7 MACROH2A2 ENTPD5 ZNF791 IGFBP3 RAP1B PLAU SSH2 KCNE3 KLRD1 CLDN6 TAB1 MT1X NLN IMPDH1 TRA2B STK3 NLGN3 MMACHC PAPOLG NSF OR56A1 PTCH1 KMO HS3ST1 POLR2F NEIL3 QRSL1 POFUT1 EIF2S1 GABRG2 ATP6V1C1 RAPGEF3 FER SMAD5 MTTP VNN1 STAT2 FARS2 RRP7A SCD5 LPO PEX10 PVR IFNAR1 GLS2 PRKAG2 MPZL1 PIK3R5 KDM3B RPS17 RAD51C ADCYAP1R1 SERPINE1 ZNF689 FZD3 RO60 HK3 HK2 IL20RA PPA2 LINC02210-CRHR1 SYK ZFYVE16 SLC6A1 PIK3C2B HLA-DOB
